Gene lists read by software from the paper's tables and supplementary files (Rummagene). Names were converted to human gene symbols, whatever the organism studied; row order is not kept.

Genes (8): HERC5, IFIT1B, PDLIM4, HMCN2, SIK1, RGS1, CCNDBP1, NR4A2
Column: jci-135-194586-s226.xlsx-Fig_10-Unnamed_0

Genes (15): IRF7, TLR4, C1QC, CASP10, OAS3, OAS1, IFIT1B, NLRC5, STING1, C1QA, IFIT3, RIGI, TNFSF10, EIF2AK2, IFIH1
Column: jci-135-194586-s226.xlsx-Fig_11-Unnamed_0

Paper: PMC12490202
